Paper: PMC12391316
Source: Rummagene, which extracts columns of genes from supplementary tables. Genes are given as human symbols even where the study used another organism, and not in the table's order.

Column: 41598_2025_16908_MOESM1_ESM.pdf-0-ZNF667
Genes (5): GATD1 MYLK2 MAPK4 MIEF2 ADH1B
